Gene lists read by software from the paper's tables and supplementary files (Rummagene). Names were converted to human gene symbols, whatever the organism studied; row order is not kept.

Genes (6): MUC5AC KRT19 PIP CDX2 NCAM1 KRT7
Column: cmh-2018-0067.nxml--Antibody
Caption: homeobox 2 (CDX2) positive are the most common immunophenotypes of colorectal carcinoma (Fig. 2A, **Table 1**)  Useful immunohistochemical markers for differential diagnosis of metastatic carcinomas in the liverCD56CDX2CK7CK19CK20GCDFP-15MUC5ACTTF-1

Paper: PMC6435968
